Paper: PMC3849180
Gene lists read by software from the paper's tables and supplementary files (Rummagene). Names were converted to human gene symbols, whatever the organism studied; row order is not kept.

Column: pone.0080625.s005.xls-Sheet1-Table_S1_Genes_that_down-regulated_by_miR-99_family_members
Caption: **Table S1**  Genes that down-regulated by miR-99 family members. (XLS)  Click here for additional data file
Genes (237): PAPPA, HABP2, SELENOP, GPAM, SQOR, CBFA2T2, TBC1D16, EIF1AY, POU3F2, SNX9, GXYLT1, SMARCA5, PPID, GFM1, CD99L2, RPL36A, CD209, MMP13, CTDSPL, IFT70A, HOXA1, NID2, HIGD1A, SESN2, RFC1, SLAMF1, CCL5, NPR3, CASZ1, NKIRAS1, NEDD4, SGSM1, PHC3, KCND3, VLDLR, UHMK1, LPGAT1, ALX4, CCDC59, SLC39A6, ARHGAP23, GPR37L1, EPDR1, GKAP1, CCL7, TAF13, SLC7A8, B3GLCT, CAMTA1, NMT1, STOM, DYNLRB2, ARL8B, CISD1, HMGN5, DEGS1, ZBTB16, FRZB, HSPE1, ASNS, SPRR2E, XIAP, SCN3A, KLHL24, CLCN5, HOPX, TRIB2, FABP5, RAB15, AKR1B10, PIMREG, ZNF852, GRHL1, SLC44A1, DNAJB4, PTPRZ1, CDC50A, SLC2A12, TFPI, MYCBP, DIO1, CCDC171, H4C3, SGMS2, LSM5, FGFR3, RGS9BP, ATP6AP1, MRPL57, CXCL13, HECA, ATP6V1C1, ROCK1, SSB, LRRC8B, SUDS3, RNFT1, HSPA4L, HSPB2, BPGM, MEF2C, EVI2A, KCTD10, IL6, CPEB3, ATXN2L, ABCB6, FUT3, CIB2, ARRDC4, HSD11B1, SLITRK5, GOLGA4, HOXA10, SPC25, FZD5, CD47, GALNT11, MID1, SLC16A6, H3C1, IMPDH1, BLOC1S6, HIPK3, RASA3, CYP4F2, SGPP1, PLEKHF2, MMP10, HYLS1, HYCC2, PHF10, GPNMB, ADAM19, GOPC, KCTD6, SLC7A11, EDN1, NKX3-1, POU3F1, BTBD3, DGCR2, ACE2, PPP4R3B, GREM2, ANKRD52, BAZ2A, OR14J1, MRPL22, MYBL1, RNF8, PSMC3IP, SPRR2B, GK3, KCNE4, CCSAP, HOXA3, CD14, RAMP1, EEA1, TYMS, H2AC12, FLRT2, C18orf54, RIMS1, CDK6, NPC1L1, EIF5, FDX1, HDIP1, TMTC1, RNF144B, B3GNT2, CLDN3, KIF14, CCL2, ZBTB34, OR13D1, HMGB3, NUDT1, SIAE, CEP104, NXNL2, NAP1L1, ZNRF2, SEMA3C, TOPAZ1, TMEFF2, MAFB, TULP4, PPM1H, REEP3, TMEM41B, PCDHB16, FZD8, SLC30A1, RIOX1, CYP2C18, DENND2C, ZDHHC18, PAMR1, CXCL16, ARPP19, DNASE2B, CDKN1A, SIGLEC6, PLPPR4, NFYB, FZD7, CTCFL, CDO1, MAP2, CIRBP, CAMK2D, AP1AR, FOLH1, TTK, KBTBD8, RPA4, CPLANE2, PCMTD1, MAP9, C11orf52, GRAMD1C, CENPH, THAP5, CCDC92, ZNF322, SERPINA12, SORBS2, INPP4B, RSRC1, CEP70, SESN3, MAGI2, BMPR2, TMEM135
